Paper: PMC3404994
Source: Rummagene, which extracts columns of genes from supplementary tables. Genes are given as human symbols even where the study used another organism, and not in the table's order.

Column: pone.0041736.pdf-0-Unnamed_0
Genes (7): BDNF, CX3CL1, FGF7, IGFBP2, IGFBP5, KITLG, VEGFD
